Paper: PMC11468201
Gene lists read by software from the paper's tables and supplementary files (Rummagene). Names were converted to human gene symbols, whatever the organism studied; row order is not kept.

Column: ADHM-11-2102345-s002.pdf-4-Unnamed_0
Genes (14): BHLHA15 CASP3 CD3E CD8A CDH1 CFTR CHGA COL4A1 GATA6 GCG GP2 KRT19 KRT7 KRT8

Column: ADHM-11-2102345-s002.pdf-5-Unnamed_0
Genes (5): MUC1 MUC5AC TJP1 TP53 VIM

Column: ADHM-11-2102345-s002.pdf-6-Gene
Genes (14): A2ML1 AGR2 CAPN8 CDH1 ELF3 ERBB3 GATA6 JUNB KRT5 MAPKBP1 SACK1A SLC39A13 TGFBI TNC

Column: ADHM-11-2102345-s001.xlsx-Tabelle1-Gene
Genes (68): COL10A1 COL11A1 COL11A2 COL12A1 COL13A1 COL14A1 COL15A1 COL16A1 COL17A1 COL18A1 COL19A1 COL1A1 COL1A2 COL20A1 COL21A1 COL22A1 COL23A1 COL24A1 COL25A1 COL26A1 COL27A1 COL28A1 COL2A1 COL3A1 COL4A1 COL4A2 COL4A3 COL4A4 COL4A5 COL4A6 COL5A1 COL5A2 COL5A3 COL6A1 COL6A2 COL6A3 COL6A5 COL6A6 COL7A1 COL8A1 COL8A2 COL9A1 COL9A2 COL9A3 ELN EMILIN1 EMILIN2 EMILIN3 FBN1 FBN2 FBN3 FN1 LAMA1 LAMA2 LAMA3 LAMA4 LAMA5 LAMB1 LAMB2 LAMB3 LAMB4 LAMC1 LAMC2 LAMC3 TNC TNN TNR TNXB
